Gene lists read by software from the paper's tables and supplementary files (Rummagene). Names were converted to human gene symbols, whatever the organism studied; row order is not kept.

Genes (10): DHFR, DCK, GRIA1, MTHFR, ABCB1, MTRR, CYP2B6, RFC1, ITPA, TPMT
Column: fgene-03-00249.nxml--Gene
Caption: Table **1**  Summary of genes and polymorphisms with a putative relevant role in chemotherapy-induced toxicity in acute lymphoblastic leukemiaABCB1CYP2B6DCKDHFRGRIA1ITPAMTHFRMTRRRFC1TPMT

Paper: PMC3504364
